Paper: PMC6075738 (part 6 of 18)
Gene lists read by software from the paper's tables and supplementary files (Rummagene). Names were converted to human gene symbols, whatever the organism studied; row order is not kept.

Column: NIHMS977848-supplement-6.xlsx-Pure_Seminomas_to_PureEmbryonal-Unnamed_460; NIHMS977848-supplement-6.xlsx-Pure_Seminomas_to_PureEmbryonal-Unnamed_814
Caption: we defined a ranked series of miRNAs that distinguish seminoma, EC, and other NSGCTs (**Table S5**)
Genes (1934): A4GALT AADAC AARS1 AASS ABCC6 ABCG2 ABHD17B ABHD17C ABTB2 ACBD7 ACHE ACKR3 ACP3 ACR ACSBG2 ACSL6 ACSS3 ACTA1 ACTN4 ACTRT3 ACVR1C ADAD2 ADAMTS16 ADAMTS4 ADAMTS5 ADAMTS9 ADAMTSL1 ADAMTSL2 ADCK2 ADCY5 ADGRA1 ADGRA2 ADGRG2 ADGRG3 ADGRG6 ADGRL2 ADGRL4 ADM2 ADORA1 ADORA2B ADRA1D AFMID AGMAT AGO2 AGO4 AGRN AGT AHCYL1 AIRE AJAP1 AK2 AK4 AKIRIN1 AKNAD1 ALDH1A2 ALDH1B1 ALDH1L1 ALDH3A1 ALDH3A2 ALDOA ALG11 ALOXE3 AMER3 AMMECR1 AMN ANGPT2 ANGPTL2 ANK1 ANK2 ANKRD1 ANKRD35 ANO5 ANTXR1 ANXA1 ANXA8L1 AP1S1 AP2B1 APCDD1L APIP APLN APLNR APOA1 APOA2 APOB APOBEC3D APOBEC3F APOBEC3G AQP10 ARAP3 ARC ARFGEF3 ARFIP1 ARGFX ARHGAP23 ARHGAP8 ARHGDIG ARHGEF16 ARID3B ARL4A ARL4D ARL6IP4 ARL6IP6 ARMC2 ARMCX1 ARRB1 ARRDC3 ARSL ARX AS3MT ASB9 ASL ASNS ASPG ASPHD1 ASS1 ASTN2 ATAD3A ATAD3B ATF1 ATF3 ATG10 ATG4A ATG9B ATOH1 ATP12A ATP1A3 ATP1B2 ATP5MC1 ATP5PD ATP8B1 ATPAF2 ATXN7L1 AURKB B3GAT1 B3GNT5 B3GNT7 B4GALNT2 B9D1 BARHL2 BASP1 BBC3 BCAR1 BCAT1 BCHE BCL11A BCL9L BDKRB2 BDNF BEST4 BEX1 BEX3 BEX5 BFSP2 BGN BHLHE23 BHMT2 BICDL2 BIK BMP2 BMP7 BMPER BMPR1A BNIP3 BRSK2 BTF3 BTNL8 BZW2 C10orf90 C10orf95 C11orf52 C11orf87 C12orf57 C17orf75 C1D C1QL2 C1QTNF12 C1orf21 C1orf210 C1orf226 C6orf132 C6orf141 C7orf57 C9orf85 CA4 CA7 CACHD1 CACNA1F CACNA1H CACNA2D1 CACNG4 CACNG8 CADM1 CADPS CADPS2 CALB1 CALB2 CALCB CALCR CALML5 CALR3 CAMK2N2 CAMKV CAP2 CARD11 CASP6 CASQ1 CATSPERZ CAV1 CAV2 CAVIN3 CAVIN4 CBR3 CBS CCBE1 CCDC116 CCDC134 CCDC141 CCDC160 CCDC17 CCDC172 CCDC22 CCDC28B CCDC60 CCDC68 CCDC80 CCDC81 CCK CCKBR CCL26 CCL28 CCL7 CCN1 CCN2 CCNA1 CCNA2 CCNC CCND1 CCND3 CCNE1 CCNG1 CCNP CD151 CD200 CD24 CD248 CD300LB CD320 CD36 CD70 CD9 CD93 CDA CDC20 CDC42EP5 CDC50B CDC6 CDH1 CDH13 CDH15 CDH26 CDH6 CDHR1 CDIP1 CDK1 CDK14 CDK16 CDK6 CDKL4 CDKN1A CDKN1C CEACAM20 CEL CELF4 CELSR2 CEMIP CEMIP2 CERS4 CETN3 CFAP100 CFAP45 CFAP74 CFAP95 CGN CGNL1 CHAC1 CHAC2 CHADL CHCHD3 CHCHD7 CHD5 CHMP4C CHP2 CHPF CHRM4 CHRM5 CHRNA9 CHRNB3 CHRNE CHST12 CHST13 CHST3 CHST4 CHST7 CHST8 CHST9 CHSY3 CIDEC CIMIP2C CITED4 CKB CKS1B CLC CLCN1 CLCN4 CLCNKB CLDN1 CLDN14 CLDN23 CLDN3 CLDN4 CLDN6 CLDN7 CLDN9 CLEC14A CLEC4G CLGN CLIC1 CLMP CLRN1 CLTB CLU CMBL CMKLR2 CNMD CNN3 CNNM4 CNR2 CNTNAP2 COL10A1 COL12A1 COL15A1 COL16A1 COL18A1 COL1A1 COL1A2 COL21A1 COL25A1 COL26A1 COL28A1 COL3A1 COL5A2 COL6A1 COL6A2 COL7A1 COL9A1 COL9A3 COLEC10 COMMD7 COMTD1 COPZ2 COQ3 CORO2A COX7A1 COX7B COXFA4 CPLX2 CPNE7 CPO CPSF4 CR1L CRABP2 CRB3 CREB3L1 CREB5 CRIPTO CRIPTO3 CRISPLD1 CRMP1 CRYAB CRYBA4 CRYBB1 CRYBB3 CRYBG2 CRYGB CRYGD CRYGN CSDC2 CSH1 CSH2 CSKMT CSRP1 CSRP2 CST1 CTDSPL CTH CTHRC1 CTNNA1 CTNNAL1 CTPS2 CTSE CTSF CTTN CTTNBP2 CUL4B CXADR CXCL8 CXCR1 CYC1 CYGB CYP11A1 CYP24A1 CYP2B6 CYREN CYSRT1 CYTL1 DAB1 DACH1 DACT1 DBNDD1 DCLK1 DCPH1 DCTPP1 DDAH1 DDC DDIT3 DDX10 DDX18 DEK DENND2A DEPDC1 DEPTOR DES DFFA DFFB DGKI DGKK DIAPH3 DIO3 DIRAS3 DISP3 DLAT DLEU7 DLG2 DLGAP2 DLK1 DLL3 DLL4 DLX2 DLX3 DMBX1 DMKN DMRT3 DMRTA1 DMRTB1 DMTN DNAAF11 DNAAF19 DNAH14 DNAJB6 DNAJC12 DNAJC15 DNAJC19 DNASE1L2 DND1 DNMT3A DNMT3B DNMT3L DNTT DOK4 DPPA2 DPPA3 DPPA4 DPYSL3 DPYSL4 DRAXIN DRC8 DRD2 DRD5 DSC3 DSCAML1 DTD1 DTNA DUS1L DUSP15 DUSP26 DUSP4 DUSP5 DUSP8 DUSP9 DUXA DYDC2 DYNC1I1 DYNLT4 DYSF EBF3 ECEL1 ECSCR EDARADD EDN3 EEF1A2 EFCAB10 EFCC1 EFEMP2 EFHD1 EFNA5 EFNB1 EFNB2 EFS EGFL6 EGR4 EHMT2 EIF2B2 EIF5A EIF5AL1 ELF3 ELFN1 ELN ELOVL1 EMC8 EMC9 EMID1 EMP1 EN1 EN2 ENDOU ENO1 ENSA ENTREP1 EPB41L1 EPHA1 EPHA2 EPHA8 EPHB1 EPHX3 EPHX4 EPN3 EPO EPPK1 EPS8 EPS8L2 ERN2 ERRFI1 ESM1 ESPN ESRRB ETV4 EVA1A EVPL EVPLL EXOC3L1 EXT1 EZR F11 F11R F12 F2 F2RL1 F2RL3 F3 F7 FABP4 FABP5 FADS3 FADS6 FAM107A FAM131B FAM149A FAM151A FAM163A FAM163B FAM228A FAM229B FAM3B FAM50A FAM9C FAP FASN FBXL13 FBXL14 FBXO25 FCGBP FCN3 FDPS FDXR FERMT1 FEV FGF1 FGF12 FGF17 FGF19 FGF2 FGF23 FGF4 FGF8 FGFR1 FGFR4 FGL1 FHL1 FIBCD1 FIBIN FIGN FKBP4 FLNC FLRT2 FLVCR1 FMO5 FN1 FNDC11 FOS FOSL1 FOXB1 FOXB2 FOXC2 FOXD1 FOXD3 FOXE1 FOXF2 FOXH1 FOXI2 FOXJ1 FOXM1 FOXO4 FOXP4 FRAT2 FRMPD4 FSCN1 FST FXN FXYD4 FXYD5 FXYD7 FZD5 FZD7 FZD9 G3BP2 G6PC2 G6PC3 GAB4 GABARAPL1 GABRB3 GABRD GABRP GAD2 GADD45A GADD45B GAL GAL3ST4 GALE GALNT18 GALNT3 GALNT5 GALNT7 GALNT9 GALR2 GAMT GAP43 GAPDH GARIN5A GAS7 GATA2 GATA5 GBX2 GCHFR GCM1 GCNT2 GDAP1L1 GDF15 GDF3 GET4 GFPT1 GFPT2 GH1 GH2 GINS1 GINS2 GIPC2 GIPC3 GJA1 GJA5 GJB3 GJB4 GJB6 GJC3 GLB1L3 GLI1 GLI2 GLO1 GLOD4 GLP1R GLS2 GLT1D1 GLT8D2 GMDS GNAI1 GNG11 GNPDA1 GNPNAT1 GOT1 GP5 GPC3 GPC4 GPC6 GPM6B GPN2 GPR143 GPR158 GPR19 GPR3 GPR50 GPR87 GPRC5B GPRC6A GPSM1 GPX8 GRAMD2A GRAMD2B GRB7 GREM1 GRHL2 GRHL3 GRIA1 GRIA3 GRIK2 GRIK4 GRIK5 GRIN1 GRIN2D GRIP1 GRIPAP1 GRM4 GRPEL1 GRTP1 GSDMC GSG1 GSG1L GSTCD GSTO1 GSTT1 GSTT2 GULP1 H2AJ H2AX H3C14 H4C14 HAND1 HAND2 HAP1 HAS1 HAS3 HAVCR1 HBA1 HBA2 HBB HBM HCCS HCRTR2 HDAC1 HEBP1 HES1 HES2 HES3 HES5 HES6 HESX1 HEY2 HGF HHIP HHIPL1 HID1 HIP1 HJV HK1 HMGA1 HMGA2 HMGB3 HMGCS1 HMGN2 HMGN5 HMMR HMX1 HNF4A HNF4G HOMER1 HOOK1 HOXA10 HOXA11 HOXA13 HOXA9 HOXB13 HOXB2 HOXC11 HOXC13 HOXD4 HPCAL1 HPDL HPGD HPRT1 HR HRH3 HS3ST1 HS3ST5 HS6ST1 HS6ST2 HS6ST3 HSBP1L1 HSD11B2 HSP90B1 HSPA2 HSPA6 HSPB1 HSPB2 HSPB8 HSPG2 HTR1D HTR2B HTR2C HTR3A HTRA1 HTRA3 HUS1B IARS1 ICA1 ICMT ICOSLG ID1 ID3 IDH1 IDH3G IER2 IER3 IFFO2 IFITM1 IFITM2 IFITM3 IFITM5 IGDCC3 IGF2 IGF2BP2 IGF2BP3 IGFBP1 IGFBP3 IGSF11 IGSF9B IL11 IL13RA2 IL17D IL17RD IL1A IL20RA IL20RB IL23A IL34 IMPA2 INAVA INF2 INHBB INHBE INIP INSM1 INSRR IP6K3 IQGAP2 IRGC ISLR ISM2 ITGA7 ITGB5 ITLN2 ITPA JAG1 JAKMIP3 JARID2 JAZF1 JDP2 JPH1 JPH2 JPH3 JPT1 JUN KALRN KATNB1 KAZALD1 KCNA5 KCNC3 KCNF1 KCNH8 KCNJ13 KCNK1 KCNK12 KCNK15 KCNK17 KCNK3 KCNK4 KCNK5 KCNMB4 KCNN2 KCNQ2 KCNT1 KCNV1 KCP KCTD14 KDR KEAP1 KHDC1L KIAA1217 KIF18B KIF1A KIF26B KIF4A KIF4B KISS1 KISS1R KITLG KLF17 KLF5 KLHDC7A KLHDC8A KLHDC9 KLHL34 KLK10 KLK6 KNDC1 KNG1 KREMEN2 KRT15 KRT17 KRT18 KRT19 KRT23 KRT8 KRT80 KRTAP12-1 KRTAP5-1 L1CAM LAMB1 LAMB3 LAMC2 LARS1 LBX1 LDB2 LDHA LDHD LDLR LEFTY1 LEFTY2 LGI1 LGI3 LGR4 LHFPL1 LHFPL4 LHX3 LIF LIG3 LIMCH1 LIMD1 LIN28A LIN28B LIPH LKAAEAR1 LMNA LMNB1 LMO1 LMO3 LMX1A LOX LOXL4 LPAR1 LPAR4 LRATD2 LRFN5 LRIG3 LRP8 LRRC1 LRRC10 LRRC10B LRRC15 LRRC2 LRRC34 LRRC56 LRRIQ4 LRRN1 LRRN2 LRRN4 LRRTM3 LSM12 LSMEM2 LTBP1 LY6K LYAR LYPD1 LYVE1 MAB21L1 MACROD1 MAD2L1 MAD2L2 MAFA MAFK MAGI2 MAGOH MAGOHB MAK MAL2 MALL MAMDC2 MAML3 MANEAL MANF MAP1LC3C MAP2K6 MAPK13 MAPK8IP2 MARVELD3 MBD3L2 MBLAC1 MBNL3 MCAM MCEMP1 MCF2L MCHR1 MCUB MDH2 MDK ME1 MED22 MED30 MEDAG MEGF10 MEIS2 MEIS3 MELTF MERTK MEST MET METTL21A MFN2 MFRP MFSD2B MFSD6L MGP MGST1 MID1 MID1IP1 MID2 MKX MLF2 MLN MMD2 MMEL1 MMP1 MMP11 MMP14 MMP17 MMP23B MN1 MOB3B MOCOS MOG MOGAT3 MORN3 MOS MPP7 MPPED1 MPPED2 MPST MPZL2 MRC2 MRGPRF MRPL11 MRPL12 MRPL13 MRPL16 MRPL21 MRPL37 MRPL45 MRPL48 MRPL51 MRPL58 MRPS15 MRPS23 MRPS34 MRS2 MSLN MSX1 MT1A MT1E MT1F MT1G MT1H MT1M MT1X MT2A MT3 MTARC1 MTARC2 MTHFD1L MTMR12 MUC12 MUC4 MUC5B MXRA5 MXRA8 MYADML2 MYBBP1A MYBPHL MYC MYCT1 MYH7B MYL11 MYL4 MYL5 MYLK2 MYO1H MYOZ2 MYOZ3 MYPN N4BP3 NAA10 NACC2 NAMPT NANOGNB NANS NARS1 NAV2 NBPF4 NCAPD2 NCEH1 NCOR2 NDUFA9 NDUFAF7 NDUFB11 NDUFC2 NDUFS5 NDUFS6 NECAB2 NECTIN1 NECTIN2 NECTIN4 NEDD4L NEFL NEFM NES NFKBIL1 NGB NGFR NHLH2 NHSL2 NHSL3 NID1 NINJ2 NIT2 NKAIN1 NKX2-5 NKX2-8 NKX3-1 NKX3-2 NLGN1 NLRP10 NLRP2 NLRP7 NMB NMI NMNAT2 NMRK2 NMU NOAZFP NOB1 NOBOX NOCT NODAL NOG NOP14 NOP16 NOS1 NOS1AP NOTCH1 NOTUM NOX4 NPB NPNT NPPB NPPC NPR1 NPR2 NPSR1 NPTX1 NPTXR NPW NQO2 NR5A2 NRN1L NRSN1 NRXN3 NT5C NTN1 NTN4 NTS NTSR1 NTSR2 NUAK1 NUDC NUDT15 NUP205 NUP54 NUP62CL NXN NXNL2 NXPH3 OBSL1 OCIAD2 ODC1 OIT3 OLFML2B OLIG2 OLR1 OR1F1 OR51E1 OR51E2 ORC1 OSBPL10 OSBPL6 OTUD1 OVOL1 OVOL2 OXCT2 P3H3 PABPC1L2B PACSIN3 PADI1 PAEP PAH PAK1 PAK1IP1 PALM2AKAP2 PAMR1 PAPOLB PAPPA PAQR5 PARVA PARVB PAWR PAX3 PBDC1 PC PCDH10 PCDH11Y PCDH12 PCDH17 PCDH18 PCDH19 PCDH8 PCDHA1 PCDHA13 PCDHAC2 PCDHB5 PCDHB6 PCDHGC3 PCDHGC4 PCDHGC5 PCNP PCSK1 PCSK5 PCSK6 PCYT1B PDE1B PDE6G PDE9A PDGFA PDHA1 PDIA4 PDIA6 PDK3 PDZD4 PEBP4 PEMT PERP PFKP PFN2 PGAM1 PGAP4 PGAP6 PGBD5 PGK1 PGLYRP1 PGM1 PGM2L1 PGRMC1 PHACTR1 PHB1 PHF21B PHGDH PHLDA1 PHLDA2 PHLPP1 PHOSPHO1 PI15 PIMREG PIPOX PITPNC1 PITPNM2 PIWIL3 PJA1 PKP1 PKP3 PLA2G10 PLA2G12B PLAAT3 PLAC8L1 PLAT PLCB4 PLCH1 PLCXD1 PLD2 PLD5 PLEK2 PLEKHG6 PLIN2 PLK1 PLK2 PLK3 PLK5 PLLP PLPP2 PLPP3 PLS1 PLS3 PLXNB3 PLXND1 PNCK PNMA6A PNPLA5 PNPO PODNL1 PODXL POF1B POLR2G POLR2H POLR3G POLR3K POMC POU2F3 POU3F1 POU4F3 PPARGC1A PPFIA4 PPIA PPIH PPL PPP1CC PPP1R14A PPP1R14B PPP1R17 PPP1R1A PPP1R1B PPP1R2C PPP1R3F PPT2 PRAC1 PRAG1 PRAMEF1 PRAMEF11 PRAMEF12 PRAMEF18 PRAMEF2 PRAMEF20 PRAMEF4 PRAMEF6 PRAMEF8 PRAP1 PRB3 PRDM14 PRDM5 PRDX1 PRDX2 PRDX6 PRELID2 PREX2 PRICKLE1 PRKACG PRKAR1B PRMT8 PRND PROC PROCR PROKR1 PROSER1 PRPS1 PRR13 PRR35 PRRX2 PRSS22 PRSS35 PRSS8 PSAT1 PSMA5 PSMA7 PSMB2 PSMB3 PSMB6 PSMD10 PSMD11 PSMG3 PSRC1 PTCH1 PTCH2 PTCHD4 PTDSS2 PTF1A PTH1R PTP4A1 PTPRB PTPRD PTPRH PTPRK PTPRN PTPRR PTPRZ1 PTX3 PUSL1 PYCR1 PYGB QRICH2 RAB19 RAB34 RAD51AP1 RADIL RADX RAET1G RALYL RAP2C RASGRF2 RASIP1 RASL11A RASL11B RASSF10 RASSF8 RAX RBBP7 RBM22 RBM28 RBM7 RBP1 RBP4 RBP7 RBPMS2 RCC1 RCN1 RCN3 REN RENBP REPS2 REXO2 RFLNB RFNG RGCC RGL3 RGN RGS4 RHBDF1 RHBDL2 RHBDL3 RHOB RHOD RHOF RIMBP2 RIMS2 RIN1 RIPOR3 RIPPLY3 RMND5B RNASE2 RNASEH2B RND2 RNF128 RNF133 RNF148 RNF157 RNF20 RNF217 ROBO3 ROBO4 ROR1 RPH3AL RPIA RPL24 RPL26L1 RPL36A RPS6KA4 RPUSD1 RRAD RRAS2 RRM2 RSPO4 RTKN RTL8A RTL8B RTP1 RUNX1T1 RYR3 S100A11 S100A16 S100A2 S100A3 S100P SACK1B SACK1C SACK1E SACK1G SACK1H SALL3 SAPCD2 SAT2 SBK2 SBSPON SCARA5 SCARF2 SCCPDH SCG2 SCG3 SCHIP1 SCML1 SCN1B SCN5A SCNN1A SCNN1B SCNN1G SDK1 SDS SEC14L4 SEC14L5 SEMA3B SEMA3E SEMA4B SEMA6A SEPHS1 SEPHS2 SERBP1 SERINC5 SERPINB5 SERPINB6 SERPINB9 SERPINE1 SERPINF1 SERPINH1 SEZ6 SEZ6L SFN SFTPD SFXN1 SGSM1 SH2D4A SH3GL1 SH3RF1 SH3RF2 SHBG SHC1 SHC2 SHC3 SHCBP1L SHISA2 SHISA4 SHISA5 SHISAL1 SHMT2 SHOX SHPK SHROOM3 SIM2 SIMC1 SINHCAF SKA3 SLAMF9 SLC10A2 SLC10A4 SLC11A1 SLC12A1 SLC12A2 SLC13A3 SLC13A5 SLC15A1 SLC16A1 SLC16A14 SLC16A3 SLC16A5 SLC18B1 SLC19A3 SLC20A2 SLC22A2 SLC22A23 SLC25A18 SLC25A4 SLC25A5 SLC27A6 SLC29A2 SLC2A1 SLC2A3 SLC30A2 SLC32A1 SLC33A2 SLC35A3 SLC35B1 SLC35F1 SLC35F6 SLC35G2 SLC39A1 SLC39A4 SLC44A3 SLC44A5 SLC45A1 SLC4A7 SLC52A3 SLC5A5 SLC6A19 SLC6A3 SLC6A8 SLC6A9 SLC75A1 SLC7A1 SLC7A11 SLC7A2 SLC7A3 SLC9A1 SLC9A2 SLC9A7 SLCO4A1 SLIRP SLX1B SLX9 SMAD6 SMAD7 SMARCA1 SMIM10 SMIM43 SMPDL3B SMS SMTNL2 SNCAIP SNCG SNED1 SNRPA1 SNTG2 SNX15 SNX7 SORL1 SOWAHB SOX10 SOX11 SOX18 SOX2 SOX21 SOX3 SOX9 SP5 SP8 SPARC SPATA18 SPATA24 SPATA6L SPHK1 SPMAP2 SPOCK3 SPON1 SPP1 SPRED2 SPRY2 SPRY4 SRMS SRP68 SRPK3 SRPX SRRM3 SRY SSH3 SSTR1 SSTR2 ST14 ST3GAL6 ST6GAL2 ST8SIA2 ST8SIA3 STAC STAR STARD13 STC1 STC2 STIP1 STK26 STKLD1 STMN2 STOML2 STON1 STT3A STYK1 SUCLG1 SULF1 SUSD2 SV2A SV2C SVOPL SYN1 SYNPR SYP SYPL2 SYT1 SYT12 SYT13 SZRD1 TAC1 TACO1 TACSTD2 TAF7L TAFA2 TAGLN2 TALDO1 TAX1BP3 TBC1D16 TBC1D23 TBC1D8B TBCA TBX15 TBX2 TBX20 TCEA1 TCEAL2 TCEAL3 TCEAL5 TCEAL6 TCF7L1 TCF7L2 TEAD4 TEKT2 TEKT3 TERF1 TERT TES TESMIN TEX19 TEX35 TFAP2B TFE3 TFPI TFPI2 TFR2 TGIF1 TGS1 THBS1 THBS4 TIE1 TIMCC TIMP4 TJP2 TK1 TKT TLCD1 TLCD3A TLCD3B TLX1 TM4SF19 TMA16 TMEFF1 TMEM121 TMEM125 TMEM151A TMEM154 TMEM158 TMEM179 TMEM184A TMEM220 TMEM229A TMEM229B TMEM235 TMEM255B TMEM31 TMEM35A TMEM38A TMEM45A TMEM47 TMEM52 TMEM52B TMEM54 TMEM59L TMEM8B TMEM92 TMEM98 TMPRSS2 TMPRSS4 TMPRSS9 TMSB15B TMSB4Y TMT1B TNFAIP6 TNFRSF10B TNFRSF10C TNFRSF12A TNFRSF1A TNFRSF8 TNFSF9 TNK1 TNNC2 TNR TOP1MT TOX3 TP53I3 TPD52L1 TPI1 TPPP3 TPRX1 TPSAB1 TPSB2 TPST2 TREM1 TREML1 TRHDE TRIM16 TRIM26 TRIM43 TRIM49 TRIM51 TRIM60 TRIM74 TRIML2 TRIP6 TRPM2 TSGA10IP TSLIG1 TSLP TSPAN12 TST TTC23L TTC4 TTLL11 TUBA8 TUBB2A TUBB4A TUBE1 TWIST2 TXNDC2 TYMS UAP1L1 UBASH3B UBE2C UCN2 UCP1 UGP2 UHRF1 ULBP1 ULBP2 UMPS UNC13A UNC5A UNC5B UNC5D UNC93A UPP1 UQCRH UQCRHL UROC1 USP27X USP29 USP43 USP44 USP53 VASH2 VAT1 VAT1L VCAN VDAC1 VDAC2 VEPH1 VGF VIT VLDLR VPS25 VSNL1 VSX1 VTN VWA2 WBP11 WFDC1 WFDC2 WLS WNT16 WNT3A WNT5B WNT6 WRAP53 WSCD1 WSCD2 WWTR1 XIRP2 XKR5 XKR7 XPNPEP1 YARS1 YBX2 YIPF4 YIPF6 ZAR1 ZBTB12 ZC4H2 ZCCHC12 ZCCHC9 ZDBF2 ZDHHC22 ZDHHC4 ZFAND1 ZFP36L1 ZFP57 ZIC2 ZIC3 ZIC5 ZMPSTE24 ZNF157 ZNF208 ZNF326 ZNF395 ZNF398 ZNF445 ZNF462 ZNF541 ZNF589 ZNF600 ZNF620 ZNF674 ZNF679 ZNF696 ZNF747 ZNF878 ZNF90 ZSCAN10 ZSCAN2 ZSCAN4 ZSWIM3 ZW10 ZYG11A

Column: NIHMS977848-supplement-6.xlsx-Pure_Seminomas_to_PureEmbryonal-Unnamed_503
Caption: we defined a ranked series of miRNAs that distinguish seminoma, EC, and other NSGCTs (**Table S5**)
Genes (1935): A4GALT AADAC AARS1 AASS ABCC6 ABCG2 ABHD17B ABHD17C ABTB2 ACBD7 ACHE ACKR3 ACP3 ACR ACSBG2 ACSL6 ACSS3 ACTA1 ACTN4 ACTRT3 ACVR1C ADAD2 ADAMTS16 ADAMTS4 ADAMTS5 ADAMTS9 ADAMTSL1 ADAMTSL2 ADCK2 ADCY5 ADGRA1 ADGRA2 ADGRG2 ADGRG3 ADGRG6 ADGRL2 ADGRL4 ADM2 ADORA1 ADORA2B ADRA1D AFMID AGMAT AGO2 AGO4 AGRN AGT AHCYL1 AIRE AJAP1 AK2 AK4 AKIRIN1 AKNAD1 ALDH1A2 ALDH1B1 ALDH1L1 ALDH3A1 ALDH3A2 ALDOA ALG11 ALOXE3 AMER3 AMMECR1 AMN ANGPT2 ANGPTL2 ANK1 ANK2 ANKRD1 ANKRD35 ANO5 ANTXR1 ANXA1 ANXA8L1 AP1S1 AP2B1 APCDD1L APIP APLN APLNR APOA1 APOA2 APOB APOBEC3D APOBEC3F APOBEC3G AQP10 ARAP3 ARC ARFGEF3 ARFIP1 ARGFX ARHGAP23 ARHGAP8 ARHGDIG ARHGEF16 ARID3B ARL4A ARL4D ARL6IP4 ARL6IP6 ARMC2 ARMCX1 ARRB1 ARRDC3 ARSL ARX AS3MT ASB9 ASL ASNS ASPG ASPHD1 ASS1 ASTN2 ATAD3A ATAD3B ATF1 ATF3 ATG10 ATG4A ATG9B ATOH1 ATP12A ATP1A3 ATP1B2 ATP5MC1 ATP5PD ATP8B1 ATPAF2 ATXN7L1 AURKB B3GAT1 B3GNT5 B3GNT7 B4GALNT2 B9D1 BARHL2 BASP1 BBC3 BCAR1 BCAT1 BCHE BCL11A BCL9L BDKRB2 BDNF BEST4 BEX1 BEX3 BEX5 BFSP2 BGN BHLHE23 BHMT2 BICDL2 BIK BMP2 BMP7 BMPER BMPR1A BNIP3 BRSK2 BTF3 BTNL8 BZW2 C10orf90 C10orf95 C11orf52 C11orf87 C12orf57 C17orf75 C1D C1QL2 C1QTNF12 C1orf21 C1orf210 C1orf226 C2 C6orf132 C6orf141 C7orf57 C9orf85 CA4 CA7 CACHD1 CACNA1F CACNA1H CACNA2D1 CACNG4 CACNG8 CADM1 CADPS CADPS2 CALB1 CALB2 CALCB CALCR CALML5 CALR3 CAMK2N2 CAMKV CAP2 CARD11 CASP6 CASQ1 CATSPERZ CAV1 CAV2 CAVIN3 CAVIN4 CBR3 CBS CCBE1 CCDC116 CCDC134 CCDC141 CCDC160 CCDC17 CCDC172 CCDC22 CCDC28B CCDC60 CCDC68 CCDC80 CCDC81 CCK CCKBR CCL26 CCL28 CCL7 CCN1 CCN2 CCNA1 CCNA2 CCNC CCND1 CCND3 CCNE1 CCNG1 CCNP CD151 CD200 CD24 CD248 CD300LB CD320 CD36 CD70 CD9 CD93 CDA CDC20 CDC42EP5 CDC50B CDC6 CDH1 CDH13 CDH15 CDH26 CDH6 CDHR1 CDIP1 CDK1 CDK14 CDK16 CDK6 CDKL4 CDKN1A CDKN1C CEACAM20 CEL CELF4 CELSR2 CEMIP CEMIP2 CERS4 CETN3 CFAP100 CFAP45 CFAP74 CFAP95 CGN CGNL1 CHAC1 CHAC2 CHADL CHCHD3 CHCHD7 CHD5 CHMP4C CHP2 CHPF CHRM4 CHRM5 CHRNA9 CHRNB3 CHRNE CHST12 CHST13 CHST3 CHST4 CHST7 CHST8 CHST9 CHSY3 CIDEC CIMIP2C CITED4 CKB CKS1B CLC CLCN1 CLCN4 CLCNKB CLDN1 CLDN14 CLDN23 CLDN3 CLDN4 CLDN6 CLDN7 CLDN9 CLEC14A CLEC4G CLGN CLIC1 CLMP CLRN1 CLTB CLU CMBL CMKLR2 CNMD CNN3 CNNM4 CNR2 CNTNAP2 COL10A1 COL12A1 COL15A1 COL16A1 COL18A1 COL1A1 COL1A2 COL21A1 COL25A1 COL26A1 COL28A1 COL3A1 COL5A2 COL6A1 COL6A2 COL7A1 COL9A1 COL9A3 COLEC10 COMMD7 COMTD1 COPZ2 COQ3 CORO2A COX7A1 COX7B COXFA4 CPLX2 CPNE7 CPO CPSF4 CR1L CRABP2 CRB3 CREB3L1 CREB5 CRIPTO CRIPTO3 CRISPLD1 CRMP1 CRYAB CRYBA4 CRYBB1 CRYBB3 CRYBG2 CRYGB CRYGD CRYGN CSDC2 CSH1 CSH2 CSKMT CSRP1 CSRP2 CST1 CTDSPL CTH CTHRC1 CTNNA1 CTNNAL1 CTPS2 CTSE CTSF CTTN CTTNBP2 CUL4B CXADR CXCL8 CXCR1 CYC1 CYGB CYP11A1 CYP24A1 CYP2B6 CYREN CYSRT1 CYTL1 DAB1 DACH1 DACT1 DBNDD1 DCLK1 DCPH1 DCTPP1 DDAH1 DDC DDIT3 DDX10 DDX18 DEK DENND2A DEPDC1 DEPTOR DES DFFA DFFB DGKI DGKK DIAPH3 DIO3 DIRAS3 DISP3 DLAT DLEU7 DLG2 DLGAP2 DLK1 DLL3 DLL4 DLX2 DLX3 DMBX1 DMKN DMRT3 DMRTA1 DMRTB1 DMTN DNAAF11 DNAAF19 DNAH14 DNAJB6 DNAJC12 DNAJC15 DNAJC19 DNASE1L2 DND1 DNMT3A DNMT3B DNMT3L DNTT DOK4 DPPA2 DPPA3 DPPA4 DPYSL3 DPYSL4 DRAXIN DRC8 DRD2 DRD5 DSC3 DSCAML1 DTD1 DTNA DUS1L DUSP15 DUSP26 DUSP4 DUSP5 DUSP8 DUSP9 DUXA DYDC2 DYNC1I1 DYNLT4 DYSF EBF3 ECEL1 ECSCR EDARADD EDN3 EEF1A2 EFCAB10 EFCC1 EFEMP2 EFHD1 EFNA5 EFNB1 EFNB2 EFS EGFL6 EGR4 EHMT2 EIF2B2 EIF5A EIF5AL1 ELF3 ELFN1 ELN ELOVL1 EMC8 EMC9 EMID1 EMP1 EN1 EN2 ENDOU ENO1 ENSA ENTREP1 EPB41L1 EPHA1 EPHA2 EPHA8 EPHB1 EPHX3 EPHX4 EPN3 EPO EPPK1 EPS8 EPS8L2 ERN2 ERRFI1 ESM1 ESPN ESRRB ETV4 EVA1A EVPL EVPLL EXOC3L1 EXT1 EZR F11 F11R F12 F2 F2RL1 F2RL3 F3 F7 FABP4 FABP5 FADS3 FADS6 FAM107A FAM131B FAM149A FAM151A FAM163A FAM163B FAM228A FAM229B FAM3B FAM50A FAM9C FAP FASN FBXL13 FBXL14 FBXO25 FCGBP FCN3 FDPS FDXR FERMT1 FEV FGF1 FGF12 FGF17 FGF19 FGF2 FGF23 FGF4 FGF8 FGFR1 FGFR4 FGL1 FHL1 FIBCD1 FIBIN FIGN FKBP4 FLNC FLRT2 FLVCR1 FMO5 FN1 FNDC11 FOS FOSL1 FOXB1 FOXB2 FOXC2 FOXD1 FOXD3 FOXE1 FOXF2 FOXH1 FOXI2 FOXJ1 FOXM1 FOXO4 FOXP4 FRAT2 FRMPD4 FSCN1 FST FXN FXYD4 FXYD5 FXYD7 FZD5 FZD7 FZD9 G3BP2 G6PC2 G6PC3 GAB4 GABARAPL1 GABRB3 GABRD GABRP GAD2 GADD45A GADD45B GAL GAL3ST4 GALE GALNT18 GALNT3 GALNT5 GALNT7 GALNT9 GALR2 GAMT GAP43 GAPDH GARIN5A GAS7 GATA2 GATA5 GBX2 GCHFR GCM1 GCNT2 GDAP1L1 GDF15 GDF3 GET4 GFPT1 GFPT2 GH1 GH2 GINS1 GINS2 GIPC2 GIPC3 GJA1 GJA5 GJB3 GJB4 GJB6 GJC3 GLB1L3 GLI1 GLI2 GLO1 GLOD4 GLP1R GLS2 GLT1D1 GLT8D2 GMDS GNAI1 GNG11 GNPDA1 GNPNAT1 GOT1 GP5 GPC3 GPC4 GPC6 GPM6B GPN2 GPR143 GPR158 GPR19 GPR3 GPR50 GPR87 GPRC5B GPRC6A GPSM1 GPX8 GRAMD2A GRAMD2B GRB7 GREM1 GRHL2 GRHL3 GRIA1 GRIA3 GRIK2 GRIK4 GRIK5 GRIN1 GRIN2D GRIP1 GRIPAP1 GRM4 GRPEL1 GRTP1 GSDMC GSG1 GSG1L GSTCD GSTO1 GSTT1 GSTT2 GULP1 H2AJ H2AX H3C14 H4C14 HAND1 HAND2 HAP1 HAS1 HAS3 HAVCR1 HBA1 HBA2 HBB HBM HCCS HCRTR2 HDAC1 HEBP1 HES1 HES2 HES3 HES5 HES6 HESX1 HEY2 HGF HHIP HHIPL1 HID1 HIP1 HJV HK1 HMGA1 HMGA2 HMGB3 HMGCS1 HMGN2 HMGN5 HMMR HMX1 HNF4A HNF4G HOMER1 HOOK1 HOXA10 HOXA11 HOXA13 HOXA9 HOXB13 HOXB2 HOXC11 HOXC13 HOXD4 HPCAL1 HPDL HPGD HPRT1 HR HRH3 HS3ST1 HS3ST5 HS6ST1 HS6ST2 HS6ST3 HSBP1L1 HSD11B2 HSP90B1 HSPA2 HSPA6 HSPB1 HSPB2 HSPB8 HSPG2 HTR1D HTR2B HTR2C HTR3A HTRA1 HTRA3 HUS1B IARS1 ICA1 ICMT ICOSLG ID1 ID3 IDH1 IDH3G IER2 IER3 IFFO2 IFITM1 IFITM2 IFITM3 IFITM5 IGDCC3 IGF2 IGF2BP2 IGF2BP3 IGFBP1 IGFBP3 IGSF11 IGSF9B IL11 IL13RA2 IL17D IL17RD IL1A IL20RA IL20RB IL23A IL34 IMPA2 INAVA INF2 INHBB INHBE INIP INSM1 INSRR IP6K3 IQGAP2 IRGC ISLR ISM2 ITGA7 ITGB5 ITLN2 ITPA JAG1 JAKMIP3 JARID2 JAZF1 JDP2 JPH1 JPH2 JPH3 JPT1 JUN KALRN KATNB1 KAZALD1 KCNA5 KCNC3 KCNF1 KCNH8 KCNJ13 KCNK1 KCNK12 KCNK15 KCNK17 KCNK3 KCNK4 KCNK5 KCNMB4 KCNN2 KCNQ2 KCNT1 KCNV1 KCP KCTD14 KDR KEAP1 KHDC1L KIAA1217 KIF18B KIF1A KIF26B KIF4A KIF4B KISS1 KISS1R KITLG KLF17 KLF5 KLHDC7A KLHDC8A KLHDC9 KLHL34 KLK10 KLK6 KNDC1 KNG1 KREMEN2 KRT15 KRT17 KRT18 KRT19 KRT23 KRT8 KRT80 KRTAP12-1 KRTAP5-1 L1CAM LAMB1 LAMB3 LAMC2 LARS1 LBX1 LDB2 LDHA LDHD LDLR LEFTY1 LEFTY2 LGI1 LGI3 LGR4 LHFPL1 LHFPL4 LHX3 LIF LIG3 LIMCH1 LIMD1 LIN28A LIN28B LIPH LKAAEAR1 LMNA LMNB1 LMO1 LMO3 LMX1A LOX LOXL4 LPAR1 LPAR4 LRATD2 LRFN5 LRIG3 LRP8 LRRC1 LRRC10 LRRC10B LRRC15 LRRC2 LRRC34 LRRC56 LRRIQ4 LRRN1 LRRN2 LRRN4 LRRTM3 LSM12 LSMEM2 LTBP1 LY6K LYAR LYPD1 LYVE1 MAB21L1 MACROD1 MAD2L1 MAD2L2 MAFA MAFK MAGI2 MAGOH MAGOHB MAK MAL2 MALL MAMDC2 MAML3 MANEAL MANF MAP1LC3C MAP2K6 MAPK13 MAPK8IP2 MARVELD3 MBD3L2 MBLAC1 MBNL3 MCAM MCEMP1 MCF2L MCHR1 MCUB MDH2 MDK ME1 MED22 MED30 MEDAG MEGF10 MEIS2 MEIS3 MELTF MERTK MEST MET METTL21A MFN2 MFRP MFSD2B MFSD6L MGP MGST1 MID1 MID1IP1 MID2 MKX MLF2 MLN MMD2 MMEL1 MMP1 MMP11 MMP14 MMP17 MMP23B MN1 MOB3B MOCOS MOG MOGAT3 MORN3 MOS MPP7 MPPED1 MPPED2 MPST MPZL2 MRC2 MRGPRF MRPL11 MRPL12 MRPL13 MRPL16 MRPL21 MRPL37 MRPL45 MRPL48 MRPL51 MRPL58 MRPS15 MRPS23 MRPS34 MRS2 MSLN MSX1 MT1A MT1E MT1F MT1G MT1H MT1M MT1X MT2A MT3 MTARC1 MTARC2 MTHFD1L MTMR12 MUC12 MUC4 MUC5B MXRA5 MXRA8 MYADML2 MYBBP1A MYBPHL MYC MYCT1 MYH7B MYL11 MYL4 MYL5 MYLK2 MYO1H MYOZ2 MYOZ3 MYPN N4BP3 NAA10 NACC2 NAMPT NANOGNB NANS NARS1 NAV2 NBPF4 NCAPD2 NCEH1 NCOR2 NDUFA9 NDUFAF7 NDUFB11 NDUFC2 NDUFS5 NDUFS6 NECAB2 NECTIN1 NECTIN2 NECTIN4 NEDD4L NEFL NEFM NES NFKBIL1 NGB NGFR NHLH2 NHSL2 NHSL3 NID1 NINJ2 NIT2 NKAIN1 NKX2-5 NKX2-8 NKX3-1 NKX3-2 NLGN1 NLRP10 NLRP2 NLRP7 NMB NMI NMNAT2 NMRK2 NMU NOAZFP NOB1 NOBOX NOCT NODAL NOG NOP14 NOP16 NOS1 NOS1AP NOTCH1 NOTUM NOX4 NPB NPNT NPPB NPPC NPR1 NPR2 NPSR1 NPTX1 NPTXR NPW NQO2 NR5A2 NRN1L NRSN1 NRXN3 NT5C NTN1 NTN4 NTS NTSR1 NTSR2 NUAK1 NUDC NUDT15 NUP205 NUP54 NUP62CL NXN NXNL2 NXPH3 OBSL1 OCIAD2 ODC1 OIT3 OLFML2B OLIG2 OLR1 OR1F1 OR51E1 OR51E2 ORC1 OSBPL10 OSBPL6 OTUD1 OVOL1 OVOL2 OXCT2 P3H3 PABPC1L2B PACSIN3 PADI1 PAEP PAH PAK1 PAK1IP1 PALM2AKAP2 PAMR1 PAPOLB PAPPA PAQR5 PARVA PARVB PAWR PAX3 PBDC1 PC PCDH10 PCDH11Y PCDH12 PCDH17 PCDH18 PCDH19 PCDH8 PCDHA1 PCDHA13 PCDHAC2 PCDHB5 PCDHB6 PCDHGC3 PCDHGC4 PCDHGC5 PCNP PCSK1 PCSK5 PCSK6 PCYT1B PDE1B PDE6G PDE9A PDGFA PDHA1 PDIA4 PDIA6 PDK3 PDZD4 PEBP4 PEMT PERP PFKP PFN2 PGAM1 PGAP4 PGAP6 PGBD5 PGK1 PGLYRP1 PGM1 PGM2L1 PGRMC1 PHACTR1 PHB1 PHF21B PHGDH PHLDA1 PHLDA2 PHLPP1 PHOSPHO1 PI15 PIMREG PIPOX PITPNC1 PITPNM2 PIWIL3 PJA1 PKP1 PKP3 PLA2G10 PLA2G12B PLAAT3 PLAC8L1 PLAT PLCB4 PLCH1 PLCXD1 PLD2 PLD5 PLEK2 PLEKHG6 PLIN2 PLK1 PLK2 PLK3 PLK5 PLLP PLPP2 PLPP3 PLS1 PLS3 PLXNB3 PLXND1 PNCK PNMA6A PNPLA5 PNPO PODNL1 PODXL POF1B POLR2G POLR2H POLR3G POLR3K POMC POU2F3 POU3F1 POU4F3 PPARGC1A PPFIA4 PPIA PPIH PPL PPP1CC PPP1R14A PPP1R14B PPP1R17 PPP1R1A PPP1R1B PPP1R2C PPP1R3F PPT2 PRAC1 PRAG1 PRAMEF1 PRAMEF11 PRAMEF12 PRAMEF18 PRAMEF2 PRAMEF20 PRAMEF4 PRAMEF6 PRAMEF8 PRAP1 PRB3 PRDM14 PRDM5 PRDX1 PRDX2 PRDX6 PRELID2 PREX2 PRICKLE1 PRKACG PRKAR1B PRMT8 PRND PROC PROCR PROKR1 PROSER1 PRPS1 PRR13 PRR35 PRRX2 PRSS22 PRSS35 PRSS8 PSAT1 PSMA5 PSMA7 PSMB2 PSMB3 PSMB6 PSMD10 PSMD11 PSMG3 PSRC1 PTCH1 PTCH2 PTCHD4 PTDSS2 PTF1A PTH1R PTP4A1 PTPRB PTPRD PTPRH PTPRK PTPRN PTPRR PTPRZ1 PTX3 PUSL1 PYCR1 PYGB QRICH2 RAB19 RAB34 RAD51AP1 RADIL RADX RAET1G RALYL RAP2C RASGRF2 RASIP1 RASL11A RASL11B RASSF10 RASSF8 RAX RBBP7 RBM22 RBM28 RBM7 RBP1 RBP4 RBP7 RBPMS2 RCC1 RCN1 RCN3 REN RENBP REPS2 REXO2 RFLNB RFNG RGCC RGL3 RGN RGS4 RHBDF1 RHBDL2 RHBDL3 RHOB RHOD RHOF RIMBP2 RIMS2 RIN1 RIPOR3 RIPPLY3 RMND5B RNASE2 RNASEH2B RND2 RNF128 RNF133 RNF148 RNF157 RNF20 RNF217 ROBO3 ROBO4 ROR1 RPH3AL RPIA RPL24 RPL26L1 RPL36A RPS6KA4 RPUSD1 RRAD RRAS2 RRM2 RSPO4 RTKN RTL8A RTL8B RTP1 RUNX1T1 RYR3 S100A11 S100A16 S100A2 S100A3 S100P SACK1B SACK1C SACK1E SACK1G SACK1H SALL3 SAPCD2 SAT2 SBK2 SBSPON SCARA5 SCARF2 SCCPDH SCG2 SCG3 SCHIP1 SCML1 SCN1B SCN5A SCNN1A SCNN1B SCNN1G SDK1 SDS SEC14L4 SEC14L5 SEMA3B SEMA3E SEMA4B SEMA6A SEPHS1 SEPHS2 SERBP1 SERINC5 SERPINB5 SERPINB6 SERPINB9 SERPINE1 SERPINF1 SERPINH1 SEZ6 SEZ6L SFN SFTPD SFXN1 SGSM1 SH2D4A SH3GL1 SH3RF1 SH3RF2 SHBG SHC1 SHC2 SHC3 SHCBP1L SHISA2 SHISA4 SHISA5 SHISAL1 SHMT2 SHOX SHPK SHROOM3 SIM2 SIMC1 SINHCAF SKA3 SLAMF9 SLC10A2 SLC10A4 SLC11A1 SLC12A1 SLC12A2 SLC13A3 SLC13A5 SLC15A1 SLC16A1 SLC16A14 SLC16A3 SLC16A5 SLC18B1 SLC19A3 SLC20A2 SLC22A2 SLC22A23 SLC25A18 SLC25A4 SLC25A5 SLC27A6 SLC29A2 SLC2A1 SLC2A3 SLC30A2 SLC32A1 SLC33A2 SLC35A3 SLC35B1 SLC35F1 SLC35F6 SLC35G2 SLC39A1 SLC39A4 SLC44A3 SLC44A5 SLC45A1 SLC4A7 SLC52A3 SLC5A5 SLC6A19 SLC6A3 SLC6A8 SLC6A9 SLC75A1 SLC7A1 SLC7A11 SLC7A2 SLC7A3 SLC9A1 SLC9A2 SLC9A7 SLCO4A1 SLIRP SLX1B SLX9 SMAD6 SMAD7 SMARCA1 SMIM10 SMIM43 SMPDL3B SMS SMTNL2 SNCAIP SNCG SNED1 SNRPA1 SNTG2 SNX15 SNX7 SORL1 SOWAHB SOX10 SOX11 SOX18 SOX2 SOX21 SOX3 SOX9 SP5 SP8 SPARC SPATA18 SPATA24 SPATA6L SPHK1 SPMAP2 SPOCK3 SPON1 SPP1 SPRED2 SPRY2 SPRY4 SRMS SRP68 SRPK3 SRPX SRRM3 SRY SSH3 SSTR1 SSTR2 ST14 ST3GAL6 ST6GAL2 ST8SIA2 ST8SIA3 STAC STAR STARD13 STC1 STC2 STIP1 STK26 STKLD1 STMN2 STOML2 STON1 STT3A STYK1 SUCLG1 SULF1 SUSD2 SV2A SV2C SVOPL SYN1 SYNPR SYP SYPL2 SYT1 SYT12 SYT13 SZRD1 TAC1 TACO1 TACSTD2 TAF7L TAFA2 TAGLN2 TALDO1 TAX1BP3 TBC1D16 TBC1D23 TBC1D8B TBCA TBX15 TBX2 TBX20 TCEA1 TCEAL2 TCEAL3 TCEAL5 TCEAL6 TCF7L1 TCF7L2 TEAD4 TEKT2 TEKT3 TERF1 TERT TES TESMIN TEX19 TEX35 TFAP2B TFE3 TFPI TFPI2 TFR2 TGIF1 TGS1 THBS1 THBS4 TIE1 TIMCC TIMP4 TJP2 TK1 TKT TLCD1 TLCD3A TLCD3B TLX1 TM4SF19 TMA16 TMEFF1 TMEM121 TMEM125 TMEM151A TMEM154 TMEM158 TMEM179 TMEM184A TMEM220 TMEM229A TMEM229B TMEM235 TMEM255B TMEM31 TMEM35A TMEM38A TMEM45A TMEM47 TMEM52 TMEM52B TMEM54 TMEM59L TMEM8B TMEM92 TMEM98 TMPRSS2 TMPRSS4 TMPRSS9 TMSB15B TMSB4Y TMT1B TNFAIP6 TNFRSF10B TNFRSF10C TNFRSF12A TNFRSF1A TNFRSF8 TNFSF9 TNK1 TNNC2 TNR TOP1MT TOX3 TP53I3 TPD52L1 TPI1 TPPP3 TPRX1 TPSAB1 TPSB2 TPST2 TREM1 TREML1 TRHDE TRIM16 TRIM26 TRIM43 TRIM49 TRIM51 TRIM60 TRIM74 TRIML2 TRIP6 TRPM2 TSGA10IP TSLIG1 TSLP TSPAN12 TST TTC23L TTC4 TTLL11 TUBA8 TUBB2A TUBB4A TUBE1 TWIST2 TXNDC2 TYMS UAP1L1 UBASH3B UBE2C UCN2 UCP1 UGP2 UHRF1 ULBP1 ULBP2 UMPS UNC13A UNC5A UNC5B UNC5D UNC93A UPP1 UQCRH UQCRHL UROC1 USP27X USP29 USP43 USP44 USP53 VASH2 VAT1 VAT1L VCAN VDAC1 VDAC2 VEPH1 VGF VIT VLDLR VPS25 VSNL1 VSX1 VTN VWA2 WBP11 WFDC1 WFDC2 WLS WNT16 WNT3A WNT5B WNT6 WRAP53 WSCD1 WSCD2 WWTR1 XIRP2 XKR5 XKR7 XPNPEP1 YARS1 YBX2 YIPF4 YIPF6 ZAR1 ZBTB12 ZC4H2 ZCCHC12 ZCCHC9 ZDBF2 ZDHHC22 ZDHHC4 ZFAND1 ZFP36L1 ZFP57 ZIC2 ZIC3 ZIC5 ZMPSTE24 ZNF157 ZNF208 ZNF326 ZNF395 ZNF398 ZNF445 ZNF462 ZNF541 ZNF589 ZNF600 ZNF620 ZNF674 ZNF679 ZNF696 ZNF747 ZNF878 ZNF90 ZSCAN10 ZSCAN2 ZSCAN4 ZSWIM3 ZW10 ZYG11A
